Gene lists read by software from the paper's tables and supplementary files (Rummagene). Names were converted to human gene symbols, whatever the organism studied; row order is not kept.

Genes (6): BAD GAPDH BCL2 CDK6 BAX BAK1
Column: cjh-36-07-563.nxml--基因
Caption: 6．实时荧光定量RT-PCR检测c-MYC、Bcl-2、CDK6、BAD、BAK、BAX mRNA表达：取对数生长期B-ALL原代细胞，以5×105/ml密度接种于6孔板。实验组加入1 000 nmol/L GSK525762A，溶剂对照组加入等量DMSO溶液；每组设3个复孔，置于37 °C、5% CO2、饱和湿度培养箱培养24或48 h后收集细胞，TRIzol提取总RNA后用M-MLV逆转录酶合成cDNA。采用LightCycle480 SYBR Green Ⅰ Master试剂检测细胞c-MYC、Bcl-2、CDK6、BAD、BAK、BAX基因的表达。PCR引物见**表2**  本研究中PCR引物序列c-MYCBcl-2CDK6BADBAKBAXGAPDH

Paper: PMC7342640
